Gene lists read by software from the paper's tables and supplementary files (Rummagene). Names were converted to human gene symbols, whatever the organism studied; row order is not kept.

Genes (74): RPL36AL, RPL31, RPS3, RPL21, DYNLL1, RPS24, RPL18A, RPLP0, EIF4A1, RPS27, RPL8, RPL38, RPL30, RPL29, RPS27A, SLC25A5, HSPA5, TUBA1B, RPL7A, RPL14, NPM1, RPL18, RPL35A, RPS13, ANXA2, YWHAQ, RPL7, RPL27, RPL24, RPL19, RPL27A, RPL6, RPL23, RPL26L1, RPS25, RPL3, HSP90AB1, RPL36, RPS6, RPS20, SQSTM1, RPS4X, RPS3A, YWHAE, RPL10, RPS8, RPS11, TUBB4B, TUBB, DNAJA1, RPL13, NUCLEOLIN, RPS14, RPL35, RPL17, RPL4, RPL22, RPL10A, YWHAZ, RPS2, RPL34, MELK, GAPDH, PRDX1, RPL13A, RPL15, RPL12, RPS23, RPL32, SFN, RPL11, RPS16, HSPA8, RPL23A
Column: ijbsv17p3875s3.xlsx-Top10-ENSEMBL
Caption: Supplementary table 2  Click here for additional data file

Genes (75): ANXA2, RPL23A, RPS23, RPS3, RPL35, RPS16, RPS27, RPS6, RPS14, RPS13, MELK, RPS3A, RPL10, RPL32, RPS9, PRDX1, HSPA5, HSP90AB1, HSPA8, RPS4X, RPL10A, RPL13, DNAJA1, RPL38, RPS2, RPL7A, SLC25A5, YWHAQ, RPL18A, RPL8, RPL6, RPS27A, RPL23, GAPDH, RPL17, RPL19, RPL24, RPS25, RPL27, RPL36AL, DYNLL1, RPS24, TUBA1B, RPL12, RPL15, EIF4A1, RPL13A, TUBB, RPL31, RPS11, RPL3, RPL27A, RPL22, RPL29, YWHAZ, RPL35A, RPL7, RPL18, TUBB4B, RPL30, RPL36, RPL21, RPLP0, RPS20, RPL11, RPL34, NPM1, RPS8, SQSTM1, RPL26L1, YWHAE, NUCLEOLIN, RPL4, SFN, RPL14
Column: ijbsv17p3875s3.xlsx-Top10-GeneName
Caption: Supplementary table 2  Click here for additional data file

Paper: PMC8495384 (part 3 of 3)
